Paper: PMC10866903 (part 1 of 2)
Gene lists read by software from the paper's tables and supplementary files (Rummagene). Names were converted to human gene symbols, whatever the organism studied; row order is not kept.

Column: 41598_2024_53999_MOESM2_ESM.xlsx-HCC38-Unnamed_0
Genes (1388): AAGAB, AAMP, AARD, ABI2, ABRACL, ACAA1, ACD, ACOT7, ACP1, ACSL6, ACTA2, ACTB, ACTG1, ACTL6A, ACTN1, ACTN2, ACTN4, ACTR3, ADA, ADIRF, ADISSP, AGTRAP, AHSA1, AIFM2, AIG1, AKAP9, AKIRIN1, AKR1B1, AKR1C1, AKR1C3, ALDH1A3, ALDOA, ALKBH4, ALKBH7, ANGPTL4, ANK3, ANKIB1, ANP32B, ANPEP, ANXA1, ANXA11, ANXA3, ANXA4, ANXA5, AOPEP, AP2M1, AP2S1, AP3D1, AP3S1, APEX1, APLP2, APOC1, APOE, APOL6, AQP5, ARF1, ARF3, ARF4, ARF5, ARF6, ARHGAP18, ARHGAP29, ARHGDIB, ARL5A, ARL6IP4, ARL8B, ARMC10, ARPC1A, ARPC1B, ARPC4, ARPP19, ASPH, ASS1, ATF3, ATG12, ATP1B3, ATP2B1, ATP5F1A, ATP5F1B, ATP5F1C, ATP5F1D, ATP5MC2, ATP5MF, ATP5MK, ATP5PB, ATP5PD, ATP5PO, ATP6V0B, ATP6V0E1, ATP6V1E1, ATP6V1F, ATP6V1G1, ATRAID, ATXN10, AXL, AZI2, B2M, BACE2, BAD, BAG1, BANF1, BASP1, BAZ1B, BBLN, BCAP29, BCAS2, BCL2L1, BCL2L13, BCL7B, BCL7C, BDNF, BEX1, BEX2, BEX4, BIRC2, BIRC3, BIRC5, BLCAP, BLOC1S1, BLVRA, BMP4, BOLA3, BPGM, BRD2, BRI3, BRK1, BSG, BSPRY, BST2, BTG1, BTN3A2, BUB1, BUD23, BUD31, BZW1, C11orf24, C12orf57, C12orf75, C1D, C1QBP, C1orf122, C1orf53, C5orf15, C6orf132, C6orf89, CA2, CA8, CABYR, CACYBP, CALB2, CALD1, CALM1, CALM2, CALM3, CALML3, CALR, CALU, CAMTA1, CANX, CAP1, CAPG, CAPN1, CAPN2, CAPN7, CAPSL, CAPZA2, CAPZB, CASP1, CASP4, CASP8, CAV1, CAV2, CAVIN1, CAVIN3, CBLC, CBX1, CCDC50, CCDC85B, CCDC86, CCL14, CCL5, CCN2, CCNA1, CCND1, CCNDBP1, CCNG2, CCNI, CCNQ, CCT2, CCT3, CCT5, CCT6A, CCT8, CD164, CD320, CD44, CD46, CD47, CD55, CD58, CD63, CD9, CDC20, CDC34, CDC37, CDC42EP1, CDC42EP3, CDCA8, CDK4, CDK6, CDKN1A, CDKN2C, CDS1, CEACAM1, CEBPG, CEBPZOS, CENPM, CEP70, CERS2, CFAP251, CFL1, CGGBP1, CHCHD10, CHCHD2, CHCHD3, CHLSN, CHMP1B, CHMP2B, CHMP3, CHMP4C, CHMP5, CHORDC1, CIB1, CIMAP1B, CISD1, CITED2, CKB, CKLF, CLDN3, CLDN4, CLIC3, CLN6, CLPP, CLPTM1, CMAS, CMPK2, CMTM6, CMTM7, CMTM8, CNIH1, CNN3, COA8, COL11A2, COL1A1, COL9A3, COMMD3, COMT, COPB2, COPRS, COPS6, COPS8, COPZ1, COQ10B, CORO1B, COTL1, COX14, COX6A1, COX6B1, COX7A2L, COX8A, COXFA4L3, CPSF4, CRABP2, CREG1, CRELD2, CRIP2, CRYAB, CSAG1, CSDE1, CSRP1, CST3, CST6, CSTB, CTBS, CTNNAL1, CTSB, CTSC, CTSD, CTSH, CTSS, CXCL1, CXCL11, CXXC5, CYB561, CYB5A, CYB5B, CYB5R3, CYCS, CYP26A1, CYP27A1, DAP, DARS1, DBF4, DCBLD2, DCTD, DCTPP1, DDAH1, DDAH2, DDIT3, DDX21, DDX39A, DDX5, DDX60, DDX60L, DENR, DESI1, DFFA, DHRS12, DHRS2, DHX15, DHX58, DIO2, DKK1, DMKN, DNAJB11, DNAJC1, DNAJC11, DNAJC15, DNAJC2, DNAJC30, DNAJC4, DNAJC8, DNMT1, DNPH1, DPH3, DPH7, DPM1, DPY30, DRAP1, DRC11, DSG3, DSTN, DUSP1, DUSP4, DYNC1I1, DYNLL1, DYNLT3, EBNA1BP2, ECHS1, ECT2, EDN2, EEF1B2, EEF1D, EEF2, EFEMP1, EFHD1, EGFL7, EHD1, EI24, EID1, EIF1, EIF2AK2, EIF3G, EIF3K, EIF3L, EIF4A1, EIF4A2, EIF4EBP1, EIF4H, EIF5, EIF6, ELAVL1, ELF3, ELOC, EMC10, EMC3, EMC4, EMC7, EML3, EMP1, EMP2, EMP3, EN1, ENO1, EPCAM, EPHA2, EPRS1, EPS8, EPSTI1, ERCC1, ERCC4, ERLEC1, ERP29, ERRFI1, ESRP1, ETF1, ETFA, ETFB, EVA1A, EXOG, EZR, FABP5, FAM110A, FAM120AOS, FAM133B, FAM174C, FAM32A, FAM3C, FAM50A, FARSB, FAU, FBP1, FBXL13, FBXO32, FBXW5, FCGRT, FDFT1, FDX1, FGF2, FHL2, FIBP, FIS1, FKBP1A, FKBP4, FLNA, FLOT1, FLYWCH2, FMC1-LUC7L2, FN1, FNDC3A, FOS, FOSL1, FOXI1, FSTL1, FTH1, FTL, FUS, FXN, FXYD3, FXYD5, G0S2, G6PD, GAL, GALE, GAPDH, GAS6, GATA3, GBP1, GBP3, GBP4, GCA, GCLM, GDI2, GEM, GEMIN7, GINS2, GJB2, GLRX5, GLT8D2, GLUD1, GLUL, GMDS, GMFB, GNAI3, GNB2, GNG5, GNL2, GOLGA4, GOLT1B, GOT1, GPATCH4, GPN1, GPNMB, GPR160, GPRC5A, GPX3, GSTO1, GTF2I, GTF3A, GTF3C5, GTPBP4, GYPC, H1-0, H1-2, H2AC11, H2AC17, H2AC8, H2AJ, H2BC12, H2BC21, H3-3B, H3C4, H3C8, H4C5, H4C8, HACD3, HADHB, HAPLN1, HCFC1R1, HDAC2, HDGF, HDHD5, HEBP2, HERC5, HERC6, HES1, HES4, HIGD2A, HILPDA, HINT1, HLA-A, HLA-B, HLA-C, HLA-DMA, HLA-DRB1, HLA-DRB5, HLA-E, HLA-F, HMG20B, HMGA1, HMGB1, HMGN3, HMMR, HNRNPA1, HNRNPA2B1, HNRNPDL, HNRNPH1, HNRNPH3, HNRNPK, HNRNPM, HNRNPR, HOMER3, HOXA7, HOXB5, HOXB7, HPCAL1, HPDL, HSBP1L1, HSCB, HSD17B12, HSP90AA1, HSP90AB1, HSP90B1, HSPA13, HSPA1A, HSPA2, HSPA8, HSPA9, HSPD1, HSPE1, HSPH1, HTATIP2, HYI, IAH1, IARS2, ICAM2, ID1, ID2, ID3, ID4, IDH2, IDH3A, IDI1, IER3, IFI35, IFI44, IFI44L, IFI6, IFIH1, IFIT1, IFIT2, IFIT3, IFITM10, IFITM3, IFRD1, IFRD2, IFT22, IGFBP2, IGFBP3, IGFBP4, IGFBP5, IGFBP6, IGFBP7, IL10RB, IL15RA, IL6, IL7R, ILF2, IMP3, IMPA1, IMPA2, IMPDH1, IMPDH2, IRAK1, IRF1, IRF7, ISCA1, ISCU, ISG15, ISG20, ITGA2, ITGB1BP1, ITM2B, ITM2C, IVL, JAGN1, JPT1, JUN, JUNB, KCMF1, KCNK15, KDELR2, KHDC4, KIAA1191, KIF5B, KLF4, KLF5, KLF6, KLHDC3, KLK10, KLK5, KLK6, KLK7, KMT2E, KPNA2, KRCC1, KRIT1, KRT10, KRT15, KRT16, KRT18, KRT19, KRT23, KRT5, KRT8, KRT81, KRT82, KRT86, KTN1, LAGE3, LAMA3, LAMB3, LAMTOR2, LAMTOR4, LANCL1, LAPTM4A, LARP6, LDHA, LDHB, LEPROT, LGALS3, LITAF, LMAN2, LMNA, LMO4, LPCAT2, LRP1, LRRC59, LRRFIP2, LSM14A, LSM3, LSM7, LSR, LURAP1L, LXN, LY6E, LY6K, LYAR, LYPD1, LYPD6B, LYSMD2, MACROH2A1, MAD2L1, MAD2L2, MAGEA10, MAGEA4, MAGEF1, MAL2, MANSC1, MAP1LC3B, MAPRE1, MARCKSL1, MATR3, MCAT, MCL1, MDFI, MDH1, MDH2, MDK, MEA1, MEAF6, MED10, MED29, MESD, MESP1, MEST, MET, MFGE8, MFSD12, MGP, MGST3, MIA, MIA2, MICOS10, MICOS13, MIMS2, MKKS, MKRN1, MMADHC, MMP7, MOB1A, MORF4L1, MORF4L2, MRPL12, MRPL14, MRPL18, MRPL24, MRPL3, MRPL33, MRPL36, MRPL4, MRPL40, MRPL41, MRPL46, MRPL49, MRPL51, MRPL54, MRPL57, MRPS11, MRPS18A, MRPS2, MRPS23, MRPS25, MRPS26, MRTO4, MT1E, MT1F, MT1G, MT1M, MT2A, MTCH1, MTCH2, MTMR14, MXD1, MXD4, MYBL2, MYC, MYDGF, MYEF2, MYL12A, MYL12B, MYL5, MYL9, MYLIP, MZT1, MZT2A, MZT2B, NAA10, NAA38, NAE1, NANS, NAPRT, NASP, NAXE, NCAPG, NCAPG2, NCBP2, NCOA4, NCOR1, NDFIP1, NDFIP2, NDUFA11, NDUFA12, NDUFA2, NDUFA5, NDUFA6, NDUFA9, NDUFAF8, NDUFB2, NDUFB4, NDUFS2, NDUFS3, NDUFS5, NDUFS7, NECAP2, NECTIN2, NEK7, NENF, NEU1, NEXN, NFIB, NFKBIA, NHERF1, NHLRC3, NICOL1, NINJ1, NIP7, NIPSNAP2, NME1, NME4, NMI, NOB1, NONO, NOP16, NOP53, NOP56, NOP58, NPC2, NPM1, NPM3, NPR3, NQO1, NQO2, NR3C1, NSD3, NSUN5, NT5C3B, NTAN1, NUCLEOLIN, NUDT14, NUDT3, NUP210, NUPR1, NXF1, NXT1, OAS1, OAS2, OASL, OAT, OAZ2, ODF2L, OGFRL1, OGG1, OLFML3, OPTN, ORAI2, ORMDL1, OSBPL8, OSGIN2, OST4, P3H2, P4HB, PA2G4, PABIR2, PABPC1, PAFAH1B1, PAICS, PAIP2, PAK1IP1, PALLD, PANK3, PAPOLA, PARK7, PARL, PARP14, PARP9, PCBP1, PCBP2, PCDHB6, PCGF5, PCSK1, PCSK1N, PCTP, PDAP1, PDIA3, PDIA6, PDLIM7, PDRG1, PDXK, PEA15, PERP, PEX19, PFDN1, PFDN2, PFKP, PGK1, PGM1, PGRMC1, PHF1, PHF19, PHGDH, PHLDA1, PHPT1, PI3, PIGT, PIMREG, PITX1, PKIB, PKM, PLA2G12A, PLAAT1, PLAAT3, PLAAT4, PLAC8, PLAC9, PLAU, PLAUR, PLEKHB2, PLIN3, PLLP, PLPBP, PLPP2, PLRG1, PLS3, PMAIP1, PMEPA1, PML, PNMA1, PNO1, POLE4, POLR2C, POLR2E, POLR2I, POLR2J, POLR2K, POLR3H, POMP, PON2, POP7, PPA1, PPIE, PPM1A, PPM1K, PPP1CB, PPP2CA, PPP2R1A, PPP4R2, PRAC2, PRADC1, PRC1, PRDX1, PRDX5, PRKAR1A, PRKRA, PRMT1, PRMT2, PRNP, PRR16, PRSS23, PRXL2A, PSAP, PSAT1, PSENEN, PSMA3, PSMA4, PSMA5, PSMB1, PSMB3, PSMB4, PSMB6, PSMB8, PSMB9, PSMC2, PSMC3, PSMC4, PSMD1, PSMD3, PSMD4, PSMD7, PSMD8, PSMD9, PSME1, PSME2, PSMG4, PTGER2, PTGES3, PTMS, PTN, PTP4A2, PTPA, PTPN12, PTS, PTTG1, PTTG1IP, PUM3, PYCARD, PYCR1, QPCT, RAB10, RAB18, RAB1A, RAB25, RAB32, RAB34, RAB5A, RABL6, RAC3, RAD23B, RAF1, RAN, RANBP1, RAP1B, RARRES1, RASSF1, RBM22, RBM8A, RBMS1, RBP1, RBP4, RCN2, RDX, REEP3, REEP5, RELB, RFC2, RFK, RFXANK, RGCC, RGL2, RHBDD2, RHOA, RHOBTB3, RHOD, RHOV, RIGI, RING1, RMDN3, RNASEH2C, RNF114, RNF138, RNF149, RNF181, RNF212, RNF220, RNF6, RNF7, RNPS1, ROCK2, RPL10, RPL10A, RPL11, RPL12, RPL13A, RPL15, RPL22, RPL26, RPL28, RPL32, RPL35, RPL36, RPL4, RPL41, RPL5, RPL7A, RPL9, RPLP1, RPS10, RPS13, RPS15, RPS16, RPS18, RPS19, RPS25, RPS26, RPS27, RPS28, RPS29, RPS7, RPS8, RRM1, RRM2, RRN3, RRP7A, RRS1, RSAD2, RSBN1L, RSL1D1, RTF1, RTN3, RTP4, RUVBL1, RWDD4, S100A1, S100A10, S100A11, S100A13, S100A14, S100A16, S100A2, S100A4, S100A6, SAE1, SAMD9, SAMM50, SAP18, SAR1A, SAYSD1, SBDS, SBNO1, SBSPON, SCCPDH, SCO2, SCPEP1, SDC2, SDC4, SDCBP, SDCBP2, SDE2, SDF2L1, SDHAF3, SDHB, SDHD, SELENOK, SELENOM, SELENOP, SELENOT, SELENOW, SEMA3C, SERBP1, SERF2, SERINC2, SERP1, SERPINB1, SERPINB5, SERPINB6, SERTAD1, SET, SETD5, SF3B6, SFN, SH3BGRL3, SH3GLB1, SH3KBP1, SHC1, SIVA1, SIX1, SKIC8, SKP1, SLC10A3, SLC25A3, SLC26A2, SLC27A5, SLC29A1, SLC2A11, SLC38A5, SLC39A3, SLC3A2, SLC71A1, SLC7A11, SLC7A5, SLPI, SLTM, SLU7, SMARCB1, SMARCD2, SMC2, SMC6, SMIM29, SMOX, SMS, SNAPC1, SNCA, SNCG, SNF8, SNRNP70, SNRPB2, SNRPC, SNRPD1, SNU13, SOCS2, SOD1, SORT1, SOX4, SP6, SPAG9, SPATC1L, SPCS2, SPCS3, SPEG, SPHK1, SPINT1, SPINT2, SPOCK2, SPPL2A, SQOR, SQSTM1, SRI, SRM, SRP72, SRP9, SRPK1, SRPK2, SRPRB, SRSF11, SRSF3, SRSF4, SRSF9, SSB, SSBP1, SSNA1, SSR3, SSR4, SSRP1, ST3GAL4, STAC, STAMBP, STAP2, STAT1, STK38, STMN1, STMP1, STRAP, STRN4, STT3B, STYXL1, SUGT1, SUMO2, SUMO3, SUPT4H1, SUPV3L1, SURF2, SURF4, SUZ12, SYNGR1, SYPL1, SYT12, SYT8, TACSTD2, TADA3, TAF11, TAF6, TAF7, TAGLN2, TAP1, TAPBP, TBCC, TBL1XR1, TCEAL8, TCP1, TEN1, TENT5A, TERF1, TERF2IP, TES, TFAM, TFPI2, TFPT, TGFB1I1, TGFBI, TGM2, TIMCC, TIMM13, TIMP1, TIMP3, TINAGL1, TJP1, TKT, TLE5, TM2D1, TM4SF1, TM7SF2, TM7SF3, TMBIM1, TMBIM6, TMCO1, TMED2, TMED5, TMEM123, TMEM147, TMEM14C, TMEM203, TMEM216, TMEM219, TMEM243, TMEM248, TMEM54, TMEM59, TMEM60, TMSB10, TMSB4X, TMX4, TNFRSF12A, TNIP1, TNNT1, TOMM40, TOP1, TP53I13, TPGS1, TPI1, TPM1, TPM3, TPT1, TRABD, TRAF4, TRAM1, TRAP1, TRAPPC6A, TRIB3, TRIM2, TRIM26, TRIP13, TRIP6, TRMT6, TSC22D1, TSC22D4, TSKU, TSPAN1, TSPAN12, TSPAN9, TSPO, TSTD1, TUBA1A, TUBA1B, TUBA1C, TUBB, TUBB2A, TUBB2B, TUBB4B, TUBB6, TXNDC12, TXNIP, TXNL4A, TXNRD1, TYMP, TYSND1, TYW3, U2AF1, UBA2, UBALD2, UBB, UBC, UBE2D2, UBE2D3, UBE2H, UBE2K, UBE2L6, UBE2S, UBQLN1, UCHL1, UCP2, UFD1, UGP2, UPP1, UQCC2, UQCRC2, UQCRFS1, UROS, USF2, USP1, UTP4, VAMP8, VASP, VBP1, VCPKMT, VDAC2, VGLL4, VIM, VKORC1, VMA21, VPS26A, WARS1, WDR18, WDR5, WDR55, WDR77, WDR83OS, WFDC2, XBP1, XRCC6, XRN2, YBX1, YBX3, YDJC, YIF1A, YIPF3, YIPF4, YIPF5, YPEL5, YWHAG, YWHAQ, ZC3HAV1, ZFAND3, ZFAND6, ZFHX4, ZFP36, ZFP36L1, ZFP36L2, ZMPSTE24, ZNF146, ZNF202, ZNF428, ZNF511, ZNF580, ZNF593, ZNF655, ZNFX1, ZNHIT1, ZNRD2

Column: 41598_2024_53999_MOESM2_ESM.xlsx-HCC38-gene
Genes (1380): AAGAB, AAMP, AARD, ABI2, ABRACL, ACAA1, ACD, ACOT7, ACP1, ACSL6, ACTA2, ACTB, ACTG1, ACTL6A, ACTN1, ACTN2, ACTN4, ACTR3, ADA, ADIRF, ADISSP, AGTRAP, AHSA1, AIFM2, AIG1, AKAP9, AKIRIN1, AKR1B1, AKR1C1, AKR1C3, ALDH1A3, ALDOA, ALKBH4, ALKBH7, ANGPTL4, ANK3, ANKIB1, ANP32B, ANPEP, ANXA1, ANXA3, ANXA4, ANXA5, AOPEP, AP2M1, AP2S1, AP3D1, AP3S1, APEX1, APLP2, APOC1, APOE, APOL6, AQP5, ARF1, ARF3, ARF4, ARF5, ARF6, ARHGAP18, ARHGAP29, ARHGDIB, ARL5A, ARL6IP4, ARL8B, ARMC10, ARPC1A, ARPC1B, ARPC4, ARPP19, ASPH, ASS1, ATF3, ATG12, ATP1B3, ATP2B1, ATP5F1A, ATP5F1B, ATP5F1C, ATP5F1D, ATP5MC2, ATP5MF, ATP5MK, ATP5PB, ATP5PD, ATP5PO, ATP6V0B, ATP6V0E1, ATP6V1E1, ATP6V1F, ATP6V1G1, ATRAID, ATXN10, AXL, AZI2, B2M, BACE2, BAD, BAG1, BANF1, BASP1, BAZ1B, BBLN, BCAP29, BCAS2, BCL2L1, BCL2L13, BCL7B, BCL7C, BDNF, BEX1, BEX2, BEX4, BIRC2, BIRC3, BIRC5, BLCAP, BLOC1S1, BLVRA, BMP4, BOLA3, BPGM, BRD2, BRI3, BRK1, BSG, BSPRY, BST2, BTG1, BTN3A2, BUB1, BUD23, BUD31, BZW1, C11orf24, C12orf57, C12orf75, C1D, C1QBP, C1orf122, C1orf53, C5orf15, C6orf132, C6orf89, CA2, CA8, CABYR, CACYBP, CALB2, CALD1, CALM1, CALM2, CALM3, CALML3, CALR, CALU, CAMTA1, CANX, CAP1, CAPG, CAPN1, CAPN2, CAPN7, CAPSL, CAPZA2, CAPZB, CASP1, CASP4, CASP8, CAV1, CAV2, CAVIN1, CAVIN3, CBLC, CBX1, CCDC50, CCDC85B, CCDC86, CCL5, CCN2, CCNA1, CCND1, CCNDBP1, CCNG2, CCNI, CCNQ, CCT2, CCT3, CCT5, CCT6A, CCT8, CD164, CD320, CD44, CD46, CD47, CD55, CD58, CD59, CD63, CD9, CDC20, CDC34, CDC37, CDC42EP1, CDC42EP3, CDCA8, CDK4, CDK6, CDKN1A, CDKN2C, CDS1, CEACAM1, CEBPG, CEBPZOS, CENPM, CEP70, CERS2, CFAP251, CFL1, CGGBP1, CHCHD10, CHCHD2, CHCHD3, CHLSN, CHMP1B, CHMP2B, CHMP3, CHMP4C, CHMP5, CHORDC1, CIB1, CIMAP1B, CISD1, CITED2, CKB, CKLF, CLDN3, CLDN4, CLIC3, CLN6, CLPP, CLPTM1, CMAS, CMPK2, CMTM6, CMTM7, CMTM8, CNIH1, CNN3, COA8, COL11A2, COL1A1, COL9A3, COMMD3, COMT, COPB2, COPRS, COPS6, COPS8, COPZ1, COQ10B, CORO1B, COTL1, COX14, COX6A1, COX6B1, COX7A2L, COX8A, COXFA4L3, CPSF4, CRABP2, CREG1, CRELD2, CRIP2, CRYAB, CSAG1, CSDE1, CSRP1, CST3, CST6, CSTB, CTBS, CTNNAL1, CTSB, CTSC, CTSD, CTSH, CTSS, CXCL1, CXXC5, CYB561, CYB5A, CYB5B, CYB5R3, CYCS, CYP26A1, CYP27A1, DAP, DARS1, DBF4, DCBLD2, DCTD, DCTPP1, DDAH1, DDAH2, DDIT3, DDX21, DDX39A, DDX5, DDX60, DDX60L, DENR, DESI1, DFFA, DHRS12, DHRS2, DHX15, DHX58, DIO2, DKK1, DMKN, DNAJB11, DNAJC1, DNAJC15, DNAJC2, DNAJC30, DNAJC4, DNAJC8, DNMT1, DNPH1, DPH3, DPH7, DPM1, DPY30, DRAP1, DRC11, DSG3, DSTN, DUSP1, DUSP4, DYNC1I1, DYNLL1, DYNLT3, EBNA1BP2, ECHS1, ECT2, EDN2, EEF1B2, EEF1D, EEF2, EFEMP1, EFHD1, EGFL7, EHD1, EI24, EID1, EIF1, EIF2AK2, EIF3G, EIF3K, EIF3L, EIF4A1, EIF4A2, EIF4EBP1, EIF4H, EIF5, EIF6, ELAVL1, ELF3, ELOC, EMC10, EMC3, EMC4, EMC7, EML3, EMP1, EMP2, EMP3, EN1, ENO1, EPCAM, EPHA2, EPRS1, EPS8, EPSTI1, ERCC1, ERLEC1, ERP29, ERRFI1, ESRP1, ETF1, ETFA, ETFB, EVA1A, EXOG, EZR, FABP5, FAM110A, FAM120AOS, FAM133B, FAM174C, FAM32A, FAM3C, FAM50A, FARSB, FAU, FBP1, FBXL13, FBXO32, FBXW5, FCGRT, FDFT1, FDX1, FGF2, FHL2, FIBP, FIS1, FKBP1A, FKBP4, FLNA, FLOT1, FLYWCH2, FMC1-LUC7L2, FN1, FNDC3A, FOS, FOSL1, FOXI1, FSTL1, FTH1, FTL, FUS, FXN, FXYD3, FXYD5, G0S2, G6PD, GAL, GALE, GAPDH, GAS6, GATA3, GBP1, GBP3, GBP4, GCA, GCLM, GDI2, GEM, GEMIN7, GINS2, GJB2, GLO1, GLRX5, GLT8D2, GLUD1, GLUL, GMDS, GMFB, GNAI3, GNB2, GNG5, GNL2, GOLGA4, GOLT1B, GOT1, GPATCH4, GPN1, GPNMB, GPR160, GPRC5A, GPX3, GSTO1, GTF2I, GTF3A, GTF3C5, GTPBP4, GYPC, H1-0, H1-2, H2AC11, H2AC17, H2AC8, H2AJ, H2AX, H2BC12, H2BC21, H3-3B, H3C4, H3C8, H4C5, H4C8, HACD3, HADHB, HAPLN1, HCFC1R1, HDAC2, HDGF, HDHD5, HEBP2, HERC5, HERC6, HES1, HES4, HIGD2A, HILPDA, HINT1, HLA-A, HLA-B, HLA-C, HLA-DMA, HLA-DRB1, HLA-DRB5, HLA-E, HLA-F, HMG20B, HMGA1, HMGB1, HMGN3, HMMR, HNRNPA1, HNRNPA2B1, HNRNPDL, HNRNPH1, HNRNPH3, HNRNPK, HNRNPM, HNRNPR, HOMER3, HOXA7, HOXB5, HOXB7, HPCAL1, HPDL, HSBP1L1, HSCB, HSD17B12, HSP90AA1, HSP90AB1, HSP90B1, HSPA13, HSPA1A, HSPA2, HSPA9, HSPD1, HSPE1, HSPH1, HTATIP2, HYI, IAH1, IARS2, ICAM2, ID1, ID2, ID3, ID4, IDH2, IDH3A, IDI1, IER3, IFI35, IFI44, IFI44L, IFI6, IFIH1, IFIT1, IFIT2, IFIT3, IFITM10, IFITM3, IFRD1, IFRD2, IFT22, IGFBP2, IGFBP3, IGFBP4, IGFBP5, IGFBP6, IGFBP7, IL10RB, IL15RA, IL6, IL7R, ILF2, IMP3, IMPA1, IMPA2, IMPDH1, IMPDH2, IRAK1, IRF1, IRF7, ISCA1, ISCU, ISG15, ISG20, ITGA2, ITGB1BP1, ITM2B, ITM2C, IVL, JAGN1, JPT1, JUN, JUNB, KCMF1, KCNK15, KDELR2, KHDC4, KIAA1191, KIF5B, KLF4, KLF5, KLF6, KLHDC3, KLK10, KLK5, KLK6, KLK7, KMT2E, KPNA2, KRCC1, KRIT1, KRT10, KRT15, KRT16, KRT18, KRT19, KRT23, KRT5, KRT8, KRT81, KRT86, KTN1, LAGE3, LAMA3, LAMB3, LAMTOR2, LAMTOR4, LANCL1, LAPTM4A, LARP6, LDHA, LDHB, LEPROT, LGALS3, LITAF, LMAN2, LMNA, LMO4, LPCAT2, LRRC59, LRRFIP2, LSM14A, LSM3, LSM7, LSR, LURAP1L, LXN, LY6E, LY6K, LYAR, LYPD1, LYPD6B, LYSMD2, MACROH2A1, MAD2L1, MAD2L2, MAGEA10, MAGEA4, MAGEF1, MAL2, MANSC1, MAP1LC3B, MAPRE1, MARCKSL1, MATR3, MCAT, MCL1, MDFI, MDH1, MDH2, MDK, MEA1, MEAF6, MED10, MED29, MESD, MESP1, MEST, MET, MFGE8, MFSD12, MGP, MGST3, MIA, MICOS10, MICOS13, MIMS2, MKKS, MKRN1, MMADHC, MMP7, MOB1A, MORF4L1, MORF4L2, MRPL12, MRPL14, MRPL18, MRPL24, MRPL3, MRPL33, MRPL36, MRPL4, MRPL40, MRPL41, MRPL46, MRPL49, MRPL51, MRPL54, MRPL57, MRPS11, MRPS18A, MRPS2, MRPS23, MRPS25, MRPS26, MRTO4, MT1E, MT1F, MT1G, MT1M, MT2A, MTCH1, MTCH2, MTMR14, MXD1, MXD4, MYBL2, MYC, MYDGF, MYEF2, MYL12A, MYL12B, MYL5, MYL9, MYLIP, MZT1, MZT2A, MZT2B, NAA10, NAA38, NAE1, NANS, NAPRT, NASP, NAXE, NCAPG, NCBP2, NCOA4, NCOR1, NDFIP1, NDFIP2, NDUFA11, NDUFA12, NDUFA2, NDUFA5, NDUFA6, NDUFA9, NDUFAF8, NDUFB2, NDUFB4, NDUFS2, NDUFS3, NDUFS5, NDUFS7, NECAP2, NECTIN2, NEK7, NENF, NEU1, NEXN, NFIB, NFKBIA, NHERF1, NHLRC3, NICOL1, NINJ1, NIP7, NIPSNAP2, NME1, NME4, NMI, NOB1, NONO, NOP16, NOP53, NOP56, NOP58, NPC2, NPM1, NPM3, NPR3, NQO1, NQO2, NR3C1, NSD3, NSUN5, NT5C3B, NTAN1, NUCLEOLIN, NUDT14, NUDT3, NUP210, NUPR1, NXF1, NXT1, OAS1, OAS2, OASL, OAT, OAZ2, ODF2L, OGFRL1, OGG1, OLFML3, OPTN, ORAI2, ORMDL1, OSBPL8, OSGIN2, OST4, P3H2, P4HB, PA2G4, PABIR2, PABPC1, PAFAH1B1, PAICS, PAIP2, PAK1IP1, PALLD, PANK3, PAPOLA, PARK7, PARL, PARP14, PARP9, PCBP1, PCBP2, PCDHB6, PCGF5, PCSK1, PCSK1N, PCTP, PDAP1, PDIA3, PDIA6, PDLIM7, PDRG1, PDXK, PEA15, PERP, PEX19, PFDN1, PFDN2, PFKP, PGK1, PGM1, PGRMC1, PHF1, PHF19, PHGDH, PHLDA1, PHPT1, PI3, PIGT, PIMREG, PITX1, PKIB, PKM, PLA2G12A, PLAAT1, PLAAT3, PLAAT4, PLAC8, PLAC9, PLAU, PLAUR, PLEKHB2, PLIN3, PLPBP, PLPP2, PLRG1, PLS3, PMAIP1, PMEPA1, PNMA1, PNO1, POLE4, POLR2C, POLR2E, POLR2I, POLR2J, POLR2K, POLR3H, POMP, PON2, POP7, PPA1, PPIE, PPM1A, PPM1K, PPP1CB, PPP2CA, PPP2R1A, PPP4R2, PRAC2, PRADC1, PRC1, PRDX1, PRDX5, PRKAR1A, PRKRA, PRMT1, PRMT2, PRNP, PRR16, PRSS23, PRXL2A, PSAP, PSAT1, PSENEN, PSMA3, PSMA4, PSMA5, PSMB1, PSMB3, PSMB4, PSMB6, PSMB8, PSMB9, PSMC2, PSMC3, PSMC4, PSMD1, PSMD3, PSMD4, PSMD7, PSMD8, PSMD9, PSME1, PSME2, PSMG4, PTGER2, PTGES3, PTMS, PTN, PTP4A2, PTPA, PTPN12, PTS, PTTG1, PTTG1IP, PUM3, PYCARD, PYCR1, QPCT, RAB10, RAB18, RAB1A, RAB25, RAB32, RAB34, RAB5A, RABL6, RAC3, RAD23B, RAF1, RAN, RANBP1, RAP1B, RARRES1, RASSF1, RBM22, RBM42, RBM8A, RBMS1, RBP1, RBP4, RCN2, RDX, REEP3, REEP5, RELB, RFC2, RFK, RFXANK, RGCC, RGL2, RHBDD2, RHOA, RHOBTB3, RHOD, RHOV, RIGI, RING1, RMDN3, RNASEH2C, RNF114, RNF138, RNF149, RNF181, RNF212, RNF220, RNF5, RNF6, RNF7, RNPS1, ROCK2, RPL10, RPL10A, RPL11, RPL12, RPL13A, RPL15, RPL22, RPL26, RPL28, RPL32, RPL35, RPL36, RPL4, RPL5, RPL7A, RPL9, RPLP1, RPS10, RPS13, RPS15, RPS16, RPS18, RPS19, RPS25, RPS26, RPS27, RPS28, RPS29, RPS7, RPS8, RRM1, RRM2, RRN3, RRP7A, RRS1, RSAD2, RSBN1L, RSL1D1, RTF1, RTN3, RTP4, RUVBL1, RWDD4, S100A1, S100A10, S100A11, S100A13, S100A14, S100A16, S100A2, S100A4, S100A6, SAE1, SAMD9, SAMM50, SAP18, SAR1A, SAYSD1, SBDS, SBNO1, SBSPON, SCCPDH, SCO2, SCPEP1, SDC2, SDC4, SDCBP, SDCBP2, SDE2, SDF2L1, SDHAF3, SDHB, SDHD, SELENOK, SELENOM, SELENOP, SELENOT, SELENOW, SEMA3C, SERBP1, SERF2, SERINC2, SERP1, SERPINB1, SERPINB5, SERPINB6, SERTAD1, SET, SETD5, SF3B6, SFN, SH3BGRL3, SH3GLB1, SH3KBP1, SHC1, SIVA1, SIX1, SKA2, SKIC8, SKP1, SLC10A3, SLC25A3, SLC26A2, SLC27A5, SLC29A1, SLC2A11, SLC38A5, SLC39A3, SLC3A2, SLC71A1, SLC7A11, SLC7A5, SLPI, SLTM, SLU7, SMARCB1, SMARCD2, SMC2, SMC6, SMIM29, SMOX, SMS, SNAPC1, SNCA, SNCG, SNF8, SNRNP70, SNRPB2, SNRPC, SNRPD1, SNU13, SOCS2, SOD1, SORT1, SOX4, SP6, SPAG9, SPATC1L, SPCS2, SPCS3, SPEG, SPHK1, SPINT1, SPINT2, SPOCK2, SPPL2A, SQOR, SQSTM1, SRI, SRM, SRP72, SRP9, SRPK1, SRPK2, SRPRB, SRSF11, SRSF3, SRSF4, SRSF9, SSB, SSBP1, SSNA1, SSR3, SSR4, SSRP1, ST3GAL4, STAC, STAMBP, STAP2, STAT1, STK38, STMN1, STMP1, STRAP, STRN4, STT3B, STYXL1, SUGT1, SUMO2, SUMO3, SUPT4H1, SUPV3L1, SURF2, SURF4, SUZ12, SYNGR1, SYPL1, SYT12, SYT8, TACSTD2, TADA3, TAF11, TAF6, TAF7, TAGLN2, TAP1, TAPBP, TBCC, TBL1XR1, TCEAL8, TCP1, TEN1, TENT5A, TERF1, TERF2IP, TES, TFAM, TFPI2, TFPT, TGFB1I1, TGFBI, TGM2, TIMCC, TIMM13, TIMP1, TIMP3, TINAGL1, TJP1, TKT, TLE5, TM2D1, TM4SF1, TM7SF2, TM7SF3, TMBIM1, TMBIM6, TMCO1, TMED2, TMED5, TMEM123, TMEM147, TMEM14C, TMEM203, TMEM216, TMEM219, TMEM243, TMEM248, TMEM54, TMEM59, TMEM60, TMSB10, TMSB4X, TMX2, TMX4, TNFRSF12A, TNIP1, TNNT1, TOMM40, TOP1, TP53I13, TPGS1, TPI1, TPM1, TPM3, TPT1, TRABD, TRAF4, TRAM1, TRAP1, TRAPPC6A, TRIB3, TRIM2, TRIM26, TRIP13, TRIP6, TRMT6, TSC22D1, TSC22D4, TSKU, TSPAN1, TSPAN9, TSPO, TSTD1, TUBA1A, TUBA1B, TUBA1C, TUBB, TUBB2A, TUBB2B, TUBB4B, TUBB6, TXNDC12, TXNIP, TXNL4A, TXNRD1, TYMP, TYSND1, TYW3, U2AF1, UBA2, UBALD2, UBB, UBC, UBE2D2, UBE2D3, UBE2H, UBE2L6, UBE2S, UBQLN1, UCHL1, UCP2, UFD1, UGP2, UPP1, UQCC2, UQCRC2, UQCRFS1, UROS, USF2, USP1, UTP4, VAMP8, VASP, VBP1, VCPKMT, VDAC2, VGLL4, VIM, VKORC1, VMA21, VPS26A, WARS1, WDR18, WDR5, WDR55, WDR77, WDR83OS, WFDC2, XBP1, XRCC6, XRN2, YBX1, YBX3, YDJC, YIF1A, YIPF3, YIPF4, YIPF5, YPEL5, YWHAG, YWHAQ, ZC3HAV1, ZFAND3, ZFAND6, ZFHX4, ZFP36, ZFP36L1, ZFP36L2, ZMPSTE24, ZNF146, ZNF202, ZNF428, ZNF511, ZNF580, ZNF593, ZNF655, ZNFX1, ZNHIT1, ZNRD2

Column: 41598_2024_53999_MOESM2_ESM.xlsx-MDA-MB-231-Unnamed_0
Genes (163): ADPRM, AJUBA, AKAP9, ANKRD1, ANKRD12, ANXA1, ARL6IP1, ASNS, ATF3, ATG12, ATP5IF1, AURKA, B2M, BRD2, BTG1, BUD31, CAPG, CAPN2, CAVIN3, CCDC174, CCDC66, CCN1, CCN2, CCNB1, CCNB2, CCNL1, CD63, CDC20, CDK1, CEBPB, CEBPG, CHD2, CHIC2, CHTOP, CIRBP, CKS2, CTH, CYBA, DDIT3, DDIT4, DDX10, DKK1, DNAJA1, DNAJC2, DUSP1, DUSP11, EGR1, EIF1, EIF1B, EIF2S2, EIF5, EPC1, EPRS1, ERRFI1, F3, FTH1, FTL, G0S2, GADD45A, GADD45B, GCC2, GLRX, GNG11, H1-0, H1-2, H2AC6, H4C3, HERPUD1, HSPA8, ID1, IER2, IFI44, IFIT1, IFIT2, IFIT3, IFITM3, IGFBP4, ISG15, JUN, KLF10, KLF6, KRTAP2-3, LARS1, LGALS1, LGALS3, LIMA1, LMNA, LUC7L3, MAP1LC3B, MAP7D3, MCL1, MRPS31, MT2A, MYC, NARS1, NEMF, NFE2L2, NKTR, NQO1, NR3C1, OASL, PDRG1, PHIP, PHLDA1, PHLDA2, PKM, PLAUR, PMAIP1, POLR1H, PPP1R12A, PPP1R15A, PRC1, PRDX2, PRPF38B, PRSS23, PSAT1, PSME2, PSPH, PTTG1, RAB5A, RABGGTB, RBM22, RBM7, RCHY1, RIOK2, RNF114, RNMT, RSL24D1, RSRC2, S100A10, S100A11, S100A16, S100A6, SAMD9, SAR1A, SHMT2, SLBP, SLC3A2, SLTM, SNAPC1, SPINT2, SQSTM1, SREK1, TAF1D, TAF7, TARS1, THUMPD2, TIMM44, TM4SF1, TMSB4X, TNFRSF12A, TOP2A, TPX2, TSC22D1, TSC22D3, TXNIP, UACA, UBC, UBE2C, UBE2S, UBXN4, VIM, XBP1

Column: 41598_2024_53999_MOESM2_ESM.xlsx-MDA-MB-231-gene
Genes (164): ADPRM, AJUBA, AKAP9, ANKRD1, ANKRD12, ANXA1, ARL6IP1, ASNS, ATF3, ATG12, ATP5IF1, AURKA, B2M, BRD2, BTG1, BUD31, CAPG, CAPN2, CAVIN3, CCDC174, CCDC66, CCN1, CCN2, CCNB1, CCNB2, CCNL1, CD63, CDC20, CDK1, CEBPB, CEBPG, CHD2, CHIC2, CHTOP, CIRBP, CITED2, CKS2, CTH, CYBA, DDIT3, DDIT4, DDX10, DKK1, DNAJA1, DNAJC2, DUSP1, EGR1, EIF1, EIF1B, EIF2S2, EIF5, EPC1, EPRS1, ERRFI1, F3, FTH1, FTL, G0S2, GADD45A, GADD45B, GCC2, GLRX, GNG11, H1-0, H1-2, H2AC6, H4C3, HERPUD1, HSPA8, ID1, IER2, IFI44, IFIT1, IFIT2, IFIT3, IFITM3, IGFBP4, ISG15, JUN, KLF10, KLF6, KRTAP2-3, LARS1, LGALS1, LGALS3, LIMA1, LMNA, LUC7L3, MAP1LC3B, MAP7D3, MCL1, MRPS31, MT2A, MYC, NARS1, NEMF, NFE2L2, NKTR, NQO1, NR3C1, OASL, PDRG1, PHIP, PHLDA1, PHLDA2, PKM, PLAUR, PMAIP1, POLR1H, PPP1R12A, PPP1R15A, PRC1, PRDX2, PRPF38B, PRSS23, PSAT1, PSME2, PSPH, PTTG1, RAB5A, RABGGTB, RBM22, RBM7, RCHY1, RIOK2, RNF114, RNMT, RSL24D1, RSRC2, S100A10, S100A11, S100A16, S100A6, SAMD9, SAR1A, SAT1, SHMT2, SLBP, SLC3A2, SLTM, SNAPC1, SPINT2, SQSTM1, SREK1, TAF1D, TAF7, TARS1, THUMPD2, TIMM44, TM4SF1, TMSB4X, TNFRSF12A, TOP2A, TPX2, TSC22D1, TSC22D3, TXNIP, UACA, UBC, UBE2C, UBE2S, UBXN4, VIM, XBP1

Column: 41598_2024_53999_MOESM2_ESM.xlsx-HCI-002-Unnamed_0
Genes (752): ABRACL, ACAT1, ADI1, ADISSP, AHCY, AKR7A2, ALDOA, ANAPC11, ANP32B, ANP32E, ANXA1, ANXA11, AP2S1, APOC1, APOE, AQP4, ARF1, ARF6, ARL4A, ARL6IP1, ARL6IP4, ARPC1B, ARPC2, ARPC5, ASPH, ATAD2, ATAD5, ATOX1, ATP5F1A, ATP5F1B, ATP5F1C, ATP5F1D, ATP5F1E, ATP5IF1, ATP5MC1, ATP5MC2, ATP5MC3, ATP5ME, ATP5MF, ATP5MG, ATP5MK, ATP5PF, ATP5PO, ATP6V1F, ATRAID, AURKB, B2M, BANF1, BAZ1A, BCAN, BCAP29, BEX3, BHLHE40, BIRC5, BLVRB, BTF3, BTG1, BTG2, BUB3, C12orf57, C1QBP, CACYBP, CALD1, CALM2, CALM3, CAV1, CBX3, CBX5, CCDC34, CCL2, CCN2, CCNB1, CCNB2, CCND1, CCNI, CCNL1, CCT2, CCT4, CCT5, CCT6A, CCT7, CD164, CD320, CD59, CD9, CDCA3, CDK1, CDK4, CEBPD, CENPF, CENPK, CENPN, CENPU, CENPW, CFAP20, CFL1, CHCHD2, CISD1, CKLF, CKS1B, CKS2, CLDN1, CLDN4, CLDND1, CLNS1A, CLSPN, CMAS, CMSS1, CNN3, COA1, COPE, COX17, COX5A, COX5B, COX6C, COX7A2, COX7A2L, COX7B, COX7C, COX8A, COXFA4, COXFA4L2, CRABP1, CRABP2, CRYAB, CX3CL1, CXCL2, CYBA, CYC1, CYCS, CYP1B1, DBI, DCXR, DDX39A, DDX5, DEGS1, DEK, DGUOK, DNAJB6, DNAJC9, DNMT1, DNPH1, DNTTIP2, DPM1, DPY30, DRC8, DSC2, DSTN, DTYMK, DUT, DYNLT1, EEF1A1, EEF1B2, EEF1D, EI24, EIF1, EIF2AK1, EIF3E, EIF3F, EIF3H, EIF3I, EIF3K, EIF3L, EIF4E, EIF5A, ELOB, ELOC, EMG1, EMP1, EMP2, ENO1, ENSA, ENY2, ERH, ESD, ETFB, EXOSC8, EZR, FABP5, FAM174C, FDPS, FIS1, FKBP1A, FOLR1, FOSB, FRZB, FTH1, FTL, FXYD3, GABARAPL2, GADD45A, GADD45B, GADD45G, GADD45GIP1, GAPDH, GDI2, GGH, GLOD4, GLRX3, GMNN, GNB2, GPAA1, GPM6B, GPX3, GSTO1, GSTP1, GTF2I, GTF3A, GUCY1A1, H1-2, H1-3, H1-4, H1-5, H2AZ1, H2AZ2, H3-3A, H3-3B, H4C3, HACD3, HAT1, HDAC2, HELLS, HERPUD1, HEY1, HIGD1A, HINT1, HLA-A, HLA-B, HLA-C, HLA-E, HMG20B, HMGA1, HMGB1, HMGB2, HMGB3, HMGN1, HMGN2, HNRNPA1, HNRNPA2B1, HNRNPA3, HNRNPAB, HNRNPD, HNRNPDL, HNRNPM, HP1BP3, HPRT1, HSBP1, HSD17B10, HSP90AA1, HSP90B1, HSPA8, HSPA9, HSPB1, HSPD1, HSPE1, ID4, IDH2, IER2, IER3, IFITM3, IFNGR1, IFT25, IGFBP2, IL32, ILF2, INHBA, ISOC1, ISOC2, ITGB1BP1, ITGB6, ITM2B, JPT1, JUNB, KDELR1, KDELR2, KHDRBS1, KIF20B, KIF22, KIF5B, KLF6, KPNA2, KRT10, KRT23, KRT5, KRT8, LAPTM4A, LDHA, LDHB, LGALS1, LMNB1, LMO4, LRRCC1, LSM2, LSM3, LSM4, LSM5, LSM7, LTAP1, LY6E, LYAR, LYPLA1, LYRM4, MACROH2A1, MAD2L1, MAF1, MAGOH, MAGOHB, MANF, MARCKSL1, MCM3, MCUR1, MDH1, MDH2, MDK, MED28, MEST, METTL26, METTL5, MGP, MGST1, MICOS10, MIF, MIS18A, MKI67, MKKS, MLLT11, MMADHC, MORF4L1, MPHOSPH10, MPHOSPH6, MRPL11, MRPL12, MRPL13, MRPL15, MRPL17, MRPL23, MRPL27, MRPL3, MRPL37, MRPL42, MRPL47, MRPL48, MRPL51, MRPL52, MRPL55, MRPL57, MRPS15, MRPS21, MRPS23, MRPS26, MRPS33, MRPS6, MSRB2, MT1X, MT2A, MTCH2, MTHFD2, MYL12A, MYL12B, MYL6, MZT1, MZT2A, MZT2B, NAA38, NACA, NAP1L1, NCOA7, NDRG2, NDUFA11, NDUFA12, NDUFA2, NDUFA6, NDUFAB1, NDUFAF6, NDUFB10, NDUFB11, NDUFB2, NDUFB4, NDUFB7, NDUFC1, NDUFS3, NDUFS5, NDUFS6, NDUFV1, NDUFV2, NEDD8, NENF, NFKBIA, NME1, NOL7, NPM1, NPM3, NR4A1, NUCB2, NUCKS1, NUDCD2, NUDT1, NUF2, NUSAP1, NXT1, OAT, OAZ2, ODAM, OLFM4, ORC6, ORM1, OST4, OSTC, P4HB, PA2G4, PAFAH1B3, PAICS, PARK7, PARP1, PCBP2, PCLAF, PCMTD1, PCNA, PDAP1, PDCD4, PDCD5, PDIA6, PDZK1IP1, PEBP1, PERP, PFDN2, PFDN4, PFDN5, PFN1, PFN2, PGK1, PHB1, PHB2, PHF14, PHF5A, PHPT1, PIN4, PKM, PLK2, PLP2, PMAIP1, PMF1, PNRC1, POLD2, POLR2F, POLR2G, POLR2K, POMP, POP7, PPDPF, PPIA, PPP1CA, PPT1, PRC1, PRDX1, PRDX2, PRDX4, PRKDC, PRMT1, PRPF40A, PSIP1, PSMA1, PSMA4, PSMA5, PSMA7, PSMB1, PSMB11, PSMB2, PSMB3, PSMB4, PSMB5, PSMB6, PSMB7, PSMC3, PSMD14, PSMD2, PSMD4, PSMD7, PSME2, PSMG2, PTGES3, PTMA, PTMS, PTP4A2, PTPRF, PTTG1, PXMP2, PYURF, RAB18, RAB5C, RAB5IF, RAC1, RACK1, RAD21, RAD51AP1, RALY, RAN, RANBP1, RBBP4, RBBP7, RBM27, RBM3, RBMX, RBX1, RCN2, RERG, RHEB, RIPK2, RNASEH2A, RNASEH2C, RNLS, RNPS1, RPA3, RPAIN, RPL10, RPL10A, RPL13, RPL13A, RPL14, RPL15, RPL18, RPL18A, RPL19, RPL21, RPL22, RPL23, RPL23A, RPL24, RPL26, RPL27, RPL27A, RPL28, RPL30, RPL31, RPL32, RPL34, RPL35, RPL35A, RPL36, RPL36A, RPL37A, RPL38, RPL39, RPL41, RPL5, RPL7, RPL8, RPLP1, RPLP2, RPN2, RPS11, RPS12, RPS14, RPS15, RPS15A, RPS16, RPS18, RPS19, RPS2, RPS20, RPS21, RPS23, RPS24, RPS25, RPS26, RPS27, RPS27A, RPS28, RPS29, RPS3, RPS5, RPS7, RPS9, RSL24D1, RSRC1, RTN4, S100A1, S100A10, S100A11, S100A14, S100A4, SAA1, SAE1, SAT1, SBDS, SCPEP1, SDC1, SDC2, SDF2L1, SEC61G, SELENOH, SELENOM, SERBP1, SERF2, SET, SFN, SGO1, SH3BGRL3, SHMT2, SIVA1, SKP1, SLBP, SLC25A3, SLC25A31, SLC25A39, SLC25A5, SLC25A51, SLC38A1, SLCO1A2, SLIRP, SLPI, SMC1A, SMC2, SMC3, SMC4, SMIM19, SMR3B, SMS, SNRPA1, SNRPB, SNRPC, SNRPD1, SNRPD2, SNRPD3, SNRPE, SNRPF, SNRPG, SOD1, SOD2, SON, SOX4, SOX9, SPARC, SPARCL1, SPC25, SPPL3, SPTSSA, SRCAP, SRI, SRP14, SRP9, SRSF2, SRSF3, SRSF5, SRSF9, SSBP1, SSNA1, SSR2, SSR4, SSRP1, ST13, STIP1, STMN1, SUB1, SUMO2, SUPT16H, SYNCRIP, SYPL1, TACSTD2, TAF7, TALDO1, TANK, TAX1BP1, TBCA, TBCB, TCEA1, TCP1, TGFBI, TIMM10, TIMM13, TK1, TM4SF1, TMBIM6, TMED2, TMEM106C, TMEM123, TMEM14C, TMEM59, TMPO, TMSB10, TMSB4X, TNFRSF12A, TNFSF10, TOMM20, TOMM40, TOMM5, TOP2A, TPD52, TPI1, TPM1, TPM3, TPX2, TRAM1, TRAP1, TRAPPC2L, TRIR, TRMT112, TSC22D1, TSEN15, TSPAN8, TTC3, TTYH1, TUBA1A, TUBA1B, TUBA1C, TUBB, TUBB1, TUBB4B, TXN, TXN2, TXNDC17, TXNL1, TXNL4A, TYMS, U2AF1, UBA52, UBC, UBE2C, UBE2D3, UBE2N, UBE2T, UBE2V2, UCHL3, UCHL5, UFD1, UQCC2, UQCC3, UQCR10, UQCRB, UQCRH, UQCRQ, URI1, VAPA, VCAN, VDAC1, VDAC2, VDAC3, VKORC1, VPS29, XBP1, XRCC5, XRCC6, YBX1, YEATS4, YWHAE, YWHAH, YWHAQ, ZFAND5, ZFP36, ZFP36L1, ZNHIT1, ZWINT
